Gene lists read by software from the paper's tables and supplementary files (Rummagene). Names were converted to human gene symbols, whatever the organism studied; row order is not kept.

Genes (6): GIPR, GLP1R, IRS1, PRKG1, SLC5A2, SLC2A4
Column: 12933_2025_Article_2828.nxml-Table_1-Genes

Paper: PMC12362930
